Paper: PMC13508989
Gene lists read by software from the paper's tables and supplementary files (Rummagene). Names were converted to human gene symbols, whatever the organism studied; row order is not kept.

Column: v1.xml-Table_1-Upstream_Regulator
Genes (9): AGT, TGFB1, VEGFA, TGFB3, EGF, GDF9, TGFB2, LEP, KITLG

Column: v1.xml-Table_5-Gene
Genes (7): TERF1, TPP1, TERF2IP, POT1, TINF2, TERT, TERF2
